Paper: PMC12685658
Source: Rummagene, which extracts columns of genes from supplementary tables. Genes are given as human symbols even where the study used another organism, and not in the table's order.

Column: Table2.docx-0-Target
Genes (7): CCL17, CCL22, CCL24, CXCL10, GAPDH, IL10, IL6

Column: Table4.xlsx-GMvsM-Gene_Symbol
Genes (537): ABCA4, ABCG1, ADAMTS14, ADAMTS4, ADD2, AFDN, AGRN, AK1, AKAP7, ALPK2, AMOTL2, ANGPT1, ANGPTL4, ANKFN1, ANKMY1, ANKRD6, ANPEP, APOE, APOLD1, AQP8, ARHGAP20, ARHGEF26, ARL14EPL, ARL8A, ARMC12, ARMC9, ARMCX1, ASAP3, ASB5, ASB9, ASGR2, ASPA, ASPM, ATP10A, AUNIP, AURKA, AURKB, AXDND1, AXL, B3GALT2, B3GALT5, B3GNT3, B3GNT6, B3GNT7, BATF2, BCAS1, BCAT1, BCL6, BCR, BICD1, BMAL2, BOC, BPIFB2, BUB1, BUB1B, C1S, C7, CABP4, CASKIN1, CASP14, CAV1, CAVIN1, CCBE1, CCDC152, CCDC181, CCDC78, CCDC80, CCL22, CCL5, CCNA2, CCNB1, CCND2, CD2, CD300LF, CD72, CDC20, CDC25C, CDC42EP5, CDCA2, CDCA3, CDCA7, CDCA8, CDH10, CDH2, CDHR5, CDKN2C, CDKN2D, CDSN, CEBPE, CECR2, CELF3, CENPE, CENPF, CENPT, CEP55, CERS3, CFAP119, CFAP99, CGAS, CH25H, CHD5, CHP2, CHST4, CHST7, CHTF18, CISH, CKAP2, CKB, CLEC1A, CLEC2D, CLGN, CLVS2, CMPK2, CMTR2, CNKSR2, CNTF, CPEB3, CPNE5, CPXM1, CREB5, CRLF2, CSF2, CSF3, CTLA4, CTPS1, CTTN, CX3CR1, CXADR, CXCL10, CXCL11, CXCL12, CXCR1, CYP24A1, DAPK2, DCK, DDC, DDR2, DENND2A, DEPDC7, DGKI, DHX58, DIAPH3, DIRAS1, DLGAP5, DNAJC6, DTL, DTX3L, DUOX2, DUSP26, DYNC2LI1, DYSF, E2F8, EBF4, ECSCR, EEPD1, EFHD1, EFNA3, EID2, EID3, EIF2AK2, EIF4E1B, ENO4, ENPP3, ENTREP1, EPAS1, EPB41L5, EPHB1, EPS8L3, ERCC6L, ERMAP, ESPL1, ETV3L, EVA1A, EXD1, EXOC3L2, F3, FABP4, FAM110B, FAM111B, FAM117B, FAM170B, FAM177B, FAT4, FBLN1, FBP1, FCAR, FCER2, FER1L5, FFAR4, FLRT3, FOXH1, FOXL1, FOXS1, FZD1, GABRA5, GAL3ST4, GAST, GBP5, GCNT7, GCSAM, GDF10, GDF5, GFI1, GLDN, GNA14, GP5, GPR141, GPR18, GPR183, GPR35, GSDMA, GSTT2B, GTSE1, GULP1, HAP1, HAPLN4, HDAC9, HELLS, HERC5, HERC6, HIRIP3, HMCN1, HS3ST1, HSH2D, HSPB2, HTRA4, HVCN1, ICOS, IDO1, IFI16, IFI44, IFIH1, IFIT2, IFIT3, IFIT5, IFITM3, IFITM5, IGFALS, IKZF2, IL12RB1, IL15, IL18BP, IL19, IL1RN, IL23R, IL33, IL33R, IL6, INHA, INHBA, IRF7, ISG15, ISG20, KCNAB3, KCNC1, KCNG1, KCNN1, KCTD16, KIAA0408, KIF11, KIF20A, KIF22, KIF23, KIF2C, KIF4A, KIF5C, KLF12, KLHL3, KLK1, KNSTRN, KRABD3, KY, LAMA5, LAMB1, LECT2, LGI4, LHX2, LMTK3, LOX, LOXL2, LPAR6, LRP3, LRP4, LRRC31, LRRC4, LRRC71, LTBP4, LVRN, LYVE1, MADCAM1, MAGI2, MAN1B1, MAP1A, MARCKSL1, MCM5, MCOLN3, MELK, METTL24, MFHAS1, MGAT3, MICA, MICAL3, MIP, MKI67, MMP1, MMP12, MMP27, MOGAT1, MUC1, MX1, MX2, MYBL2, MYC, MYH15, MYO1B, MYO7A, MYO7B, MYOZ3, NAMPT, NAV2, NCAPG, NCCRP1, NDC80, NDRG4, NECTIN4, NEK2, NES, NETO1, NEURL1, NFIX, NHSL2, NID2, NNAT, NOTUM, NOXRED1, NPAS2, NPHS2, NPSR1, NREP, NRP1, NT5C1A, NTN1, NUF2, NXPH3, OAS2, OLFML2B, OLR1, OSMR, OSR2, P2RY12, P2RY8, PALD1, PARM1, PARP12, PARP14, PARPBP, PBK, PBX1, PDE8B, PDGFB, PDZRN3, PET117, PEX11A, PGF, PHACTR1, PHLDA1, PIGY, PIGZ, PIMREG, PIP4P2, PKMYT1, PLA2G5, PLEKHA4, PLEKHG1, PLIN1, PLOD2, PLSCR1, PLTP, PLXNA4, PNPT1, PPA1, PPARG, PPFIA2, PPM1E, PRC1, PRDM6, PRICKLE1, PRKCQ, PRKG1, PROZ, PRR11, PRRG4, PRSS33, PRSS57, PSMC3IP, PTCRA, PTGFR, PTGS1, PTPN14, PTPRS, PTX3, PURG, PXDN, RAB38, RAB42, RAD51AP1, RALGPS2, RAPSN, RASGEF1A, RBPMS2, RELT, REN, RFX4, RGS20, RHOD, RIGI, RIMKLB, RND1, RNF152, RNF213, RPE65, RPL27, RRM2, RSAD2, RTP4, RUFY4, RUNX2, RYR1, S100A5, S1PR5, SCD, SCN1A, SCN9A, SCNN1D, SDK1, SELE, SELP, SEMA4C, SERINC4, SERPINE1, SERPINF1, SEZ6, SGCA, SH2D1B, SH2D6, SH3GL2, SH3RF2, SHB, SKA1, SLC14A2, SLC22A3, SLC22A4, SLC24A3, SLC2A5, SLC36A2, SLC6A4, SLC6A7, SMIM5, SMYD1, SNED1, SNX21, SOCS2, SPC24, SPC25, SPRY3, SPTA1, SRBD1, ST18, STAP1, STKLD1, SUSD3, SYCP2L, SYNPO, TAC3, TACSTD2, TBC1D16, TCN1, TEAD4, TEKT3, TEX101, TFPI2, TGFA, TGFB2, TGFB3, TGM1, TGM2, TH, TICRR, TIFA, TINAGL1, TMEM100, TMEM117, TMEM163, TMEM200B, TMIGD2, TMPRSS6, TNFSF10, TNFSF18, TNR, TPBGL, TRANK1, TRARG1, TRIB2, TRIM14, TRIM44, TRPC6, TRPM1, TRPV4, TTC21A, TTLL12, TTN, TTPA, TUFT1, TWIST1, UBA7, UBE2C, UHRF1, USP18, USP53, VCAN, VIPR1, VWCE, WARS1, WNT1, WNT10A, WNT10B, XCL1, XPNPEP2, YPEL4, ZBP1, ZBTB46, ZDHHC1, ZNF311, ZNF366, ZNF385C, ZNF467, ZNF507

Column: Table4.xlsx-MLPSvsM-Gene_Symbol
Genes (432): ACAN, ACRBP, ADAMTS14, ADAMTS4, ADCYAP1R1, ADORA3, AGBL2, AGMAT, AGRN, AKAP7, ALPK2, AMOTL2, ANKLE1, ANKMY1, ANKRD6, AP4S1, ARHGAP28, ARL14EPL, ARL8A, ARMCX1, ARVCF, ASB9, ATL1, ATP10A, ATP1B4, B3GALT2, BATF2, BATF3, BEST2, BMAL2, BOC, C1S, C5AR2, CALCR, CAMKK1, CAPN14, CAPSL, CASP7, CAV2, CBLN3, CBX8, CCDC181, CCDC80, CCL20, CCL5, CD200, CD40, CD72, CD8A, CDA, CDC42EP3, CDHR1, CDK6, CDO1, CDT1, CEBPA, CECR2, CELF3, CFAP99, CFB, CGAS, CH25H, CHRNA5, CKB, CLDN25, CLEC2D, CLNK, CLRN3, CLVS2, CMPK2, CMTR2, CNDP1, CNTFR, COL27A1, COL6A3, COLEC11, COLEC12, COLQ, CORO2A, CRACD, CSN2, CX3CR1, CXCL10, CXCL11, CXCL9, CXCR4, CYSLTR2, DBP, DDIT4L, DDR2, DHX58, DIRAS1, DNAH17, DNAH2, DOC2A, DSG2, DTX3L, DTX4, DUSP26, DYRK1B, DYSF, EDARADD, EFEMP2, EFNA3, EID2, EIF2AK2, EIF4E1B, ENTREP1, EPAS1, EPB41L1, ETNK2, ETV3L, EVA1A, EXOC3L4, FAM117B, FAM169A, FAM184A, FAM47E, FAT2, FBLN5, FBXO32, FBXO39, FFAR3, FILIP1L, FLNB, FLT3, FOS, FOXE1, FOXL1, FOXS1, FUT1, FZD1, GADD45B, GAL3ST4, GARIN4, GBP5, GGN, GHSR, GLDN, GLP1R, GLP2R, GLYATL2, GNA14, GNAL, GPR156, GPR171, GPR183, GPR35, GPR55, GRAMD1A, GRAMD2A, GRAMD4, GREB1L, GSDME, GULP1, GYPC, HAPLN1, HERC5, HERC6, HES7, HHLA2, HMCES, HS3ST1, HSD11B1, HSD11B1L, HSH2D, HUNK, HVCN1, IDO1, IFI16, IFI44, IFI44L, IFIH1, IFIT2, IFIT3, IFIT5, IFITM3, IFITM5, IGF2BP1, IL12A, IL15, IL17REL, IL18BP, IL18RAP, IL1RN, IL23R, IL2RA, IL36A, IL36G, INHA, INSL3, IRF7, IRX3, ISG15, ISG20, IVNS1ABP, JDP2, JUP, KASH5, KCNAB3, KCNG1, KCNIP1, KIAA1210, KIF5C, KLF13, KLHL29, KRT78, LAMC2, LBP, LDLRAD3, LHX2, LINGO2, LMAN1L, LMTK3, LOXL2, LRRC73, LRRN2, LTBP4, LTK, LURAP1L, LVRN, MAB21L3, MAP7, MARCKSL1, MCOLN2, MDGA1, MEIS3, MERTK, MINK1, MMP27, MMP3, MOV10, MS4A14, MSC, MSMP, MUC1, MX1, MX2, MYH11, MYL10, MYO16, MYO18A, MYO1B, MYO7A, MYO7B, MYOZ3, NCCRP1, NCKAP5L, NECAB3, NECTIN1, NETO1, NEURL1B, NFIX, NHERF4, NID2, NIPAL4, NKAIN1, NOS2, NPR3, NPTX2, NREP, NSMF, NT5C1A, NTN1, NUDT8, NXPH3, OAS1, OAS2, OCLN, OLFML2B, OSBPL5, OSMR, P2RY2, P2RY6, PALD1, PARP12, PARP14, PASK, PCOLCE2, PDE7A, PDGFRA, PDGFRL, PDK4, PELI3, PER1, PET117, PGM2L1, PHACTR1, PHLDA1, PHOX2A, PIK3IP1, PLCD3, PLCXD2, PLEKHA4, PLEKHA7, PLEKHH3, PLPP3, PPA1, PROKR2, PRSS35, PRSS57, PTGES, PTGFR, PTRH1, PURG, PXDN, RAB3B, RAB3C, RAB3IP, RAB42, RADIL, RAI14, RALGPS2, RAPGEF4, RAPSN, RASD2, RASL11A, RBPMS2, REN, RGS1, RGS3, RHOU, RIGI, RIIAD1, RILP, RIMKLB, RNF122, RNF152, RNF213, RPP25, RSAD2, RTP4, RYR1, S1PR3, SAMD11, SCD, SCN1A, SDC1, SELE, SELP, SEMA3B, SEMA4B, SEMA4C, SERPINE1, SFN, SGMS2, SH3RF2, SHB, SHD, SHISA8, SLAMF1, SLC10A6, SLC12A1, SLC16A6, SLC22A23, SLC22A4, SLC25A47, SLC26A11, SLC27A2, SLC36A2, SLC39A14, SLC45A4, SLC46A3, SLCO5A1, SLFN11, SLITRK5, SMAD3, SMAD6, SMTN, SPEF1, SPINT1, SPRY3, SRL, ST18, STAP1, STEAP1, STKLD1, SYNPO, SYT11, SYT4, TACSTD2, TAFA5, TBC1D21, TBX18, TBX21, TCF15, TCF24, TEAD4, TEKT3, TET3, TFPI2, TGM1, TGM2, TGM3, THSD7A, TIFA, TIPE1, TMEM151B, TMEM92, TMPRSS11F, TNC, TNFRSF18, TNFRSF4, TNFRSF8, TNFSF10, TP53I11, TP53TG5, TRANK1, TRH, TRIM2, TRPC3, TRPC6, TSSK3, TTC21A, UBA7, UNC79, USP18, VSTM2A, WDPCP, WNT10A, WNT10B, YPEL1, YPEL2, YPEL3, ZBP1, ZBTB47, ZDHHC1, ZNF391, ZNF467, ZNF514, ZNF532, ZNFX1

Column: Table4.xlsx-GMLPSvsGM-Gene_Symbol
Genes (227): A4GALT, ABCG1, ACACB, ADAMTS4, ADAMTSL5, ADCYAP1R1, ADORA3, ADRB3, ALPK2, ALS2CL, APBB1, ASAP3, AXDND1, BATF2, BATF3, BICD1, BOC, BPIFB1, BPIFB2, BTNL9, CA9, CAPN14, CCBE1, CCDC160, CCDC28B, CCL17, CCL20, CD34, CD8A, CDC42EP5, CEND1, CFB, CGAS, CMPK2, COL27A1, COL4A4, CPLX3, CPNE6, CREB3L1, CRYAB, CSF2, CSF3, CSN3, CSRP2, CXCL10, CXCL11, CXCL9, DENND2A, DIRAS1, DIRAS2, DLL4, DMP1, DSP, DYNC2LI1, EEPD1, EFCAB13, EGFLAM, EHF, ELOVL3, ENO4, EVA1A, FAM117B, FAM227A, FAM78B, FAM89A, FASLG, FCGBP, FER1L5, FGF1, FLT3, FMO2, FOXA3, GABRD, GARIN4, GBP5, GLDC, GLDN, GLP1R, GNA14, GP5, GPC6, HDAC9, HEBP2, HERC5, HERC6, HMCN1, ICAM4, ICAM5, ICOS, IDO1, IFIT2, IFIT3, IFITM5, IL12RB1, IL15, IL17F, IL18BP, IL19, IL23A, IL5RA, KCNG1, KIAA0408, KIAA0825, KIF5C, KLF8, KRABD3, LAMC2, LOX, LPAR6, LRRIQ1, LTBP4, MAML3, MAN1B1, MCRIP2, MLLT3, MMP1, MMP13, MMP3, MPZL2, MX2, MYL9, MYO18B, MYOZ3, MZB1, NACAD, NCCRP1, NDRG4, NEURL1, NID2, NKAIN2, NOS2, NOSTRIN, NPHS2, NREP, NRIP3, NRL, NXPH3, OLFML2B, ONECUT2, OSCP1, P2RY6, PAX2, PDGFB, PDGFC, PDLIM4, PDZRN3, PGBD5, PGLYRP2, PI15, PI3, PIGY, PLCXD2, PLEKHA4, PLEKHB1, PLEKHH3, POU4F1, PRKG1, PROKR2, PRPH, PRRG4, PTGES, PTGFR, PTGIS, PTGS1, PTX3, RAI14, RET, RIGI, RND1, RNF17, ROPN1L, RPH3AL, RSAD2, SAG, SANBR, SCHIP1, SCNN1D, SELE, SELP, SEMA5B, SH2B2, SIGLECL1, SIX5, SLC22A1, SLC22A4, SLC24A3, SLC26A9, SLC7A2, SNX21, SPATA21, SPINK9, SPNS2, SPTA1, SUSD3, SYCP3, SYNPO, TACSTD2, TFPI2, TIFA, TIPE1, TLL2, TM4SF1, TMEM54, TMPRSS11F, TMPRSS2, TNC, TNFRSF25, TNFSF10, TNR, TPBG, TPH1, TRANK1, TRPC6, TSNARE1, TSPAN18, TTLL9, TUFT1, UCP1, USP18, VAX2, VWA2, WNK3, WNT1, WNT9B, ZFPM1, ZMYND10, ZNF366
